Paper: PMC10290285
Source: Rummagene, which extracts columns of genes from supplementary tables. Genes are given as human symbols even where the study used another organism, and not in the table's order.

Column: media-6.xls-SBAE_Drug_Targets-ADRA1A
Caption: sex-biased gene expression (~ 62%) or high differential modularity in sex-specific communities (~ 49%) (**Supplemental File 6**)
Genes (83): ADRA1B, ADRA1D, ADRA2A, ADRA2B, ADRA2C, ADRB1, ADRB2, ADRB3, AR, ATP4A, C1QB, C1QC, C1R, CACNA1C, CACNA1S, CACNB2, CALM1, CALM2, CALM3, CHRM1, CHRM2, CHRM3, CHRM4, CHRM5, CHRNA3, CHRNA4, DRD1, DRD2, DRD3, DRD4, DRD5, FCGR1A, FCGR2A, FCGR2B, FCGR2C, FCGR3A, FCGR3B, GABRA1, GABRA2, GABRA3, GABRA4, GABRA5, GABRA6, GABRB1, GABRB2, GABRB3, GABRD, GABRE, GABRG1, GABRG2, GABRG3, GABRP, GABRQ, GRIN3A, HRH1, HRH2, HTR1A, HTR1B, HTR1D, HTR1E, HTR2A, HTR2C, HTR3A, HTR6, HTR7, KCNH2, KIT, NR1I2, NR3C1, OPRD1, OPRK1, OPRM1, PGR, PPARA, PPARG, PTGS1, PTGS2, SCN5A, SLC6A2, SLC6A3, SLC6A4, TNF, TOP2A

Column: media-6.xls-SBAE_Drug_Enz-CYP2D6
Caption: sex-biased gene expression (~ 62%) or high differential modularity in sex-specific communities (~ 49%) (**Supplemental File 6**)
Genes (30): CYP19A1, CYP1A1, CYP1A2, CYP1B1, CYP2A6, CYP2B6, CYP2C18, CYP2C19, CYP2C8, CYP2C9, CYP2E1, CYP3A43, CYP3A5, CYP3A7, CYP3A7-CYP3A51P, MAOA, MAOB, PTGS1, UGT1A1, UGT1A10, UGT1A3, UGT1A4, UGT1A6, UGT1A7, UGT1A8, UGT1A9, UGT2B15, UGT2B4, UGT2B7, XDH
